Source: Rummagene, which extracts columns of genes from supplementary tables. Genes are given as human symbols even where the study used another organism, and not in the table's order.

Genes (13): TP53, PSEN2, LMAN1, ACAT1, SNCA, ERO1A, ZFYVE1, ATP2A1, PTDSS1, PACS2, HSPA9, DGAT2, REEP1
Column: biomolecules-15-00126.nxml-Table_2-Gene

Paper: PMC11764118
